Paper: PMC3992879
Source: Rummagene, which extracts columns of genes from supplementary tables. Genes are given as human symbols even where the study used another organism, and not in the table's order.

Column: v1.xml-Table_1-GENE
Genes (13): VHL SDHD NF1 SDHC FH MAX SDHA TMEM127 SDHAF2 SDHB EGLN1 EPAS1 RET

Column: v1.xml-Table_1-SYNDROME
Genes (6): VHL NF1 SDHD SDHC SDHB SDHAF2
